Paper: PMC5763299
Gene lists read by software from the paper's tables and supplementary files (Rummagene). Names were converted to human gene symbols, whatever the organism studied; row order is not kept.

Column: 13326_2017_Article_141.nxml--Top_ten_predictions_for_each_phenotype_by_RWRB
Caption: the diseases in literature. Here, we select 16 multifactorial diseases which are used in [3**7**]  Top-10 predicted causal genes of 16 multifactorial diseasesMTRRTSC1TP73LMNAMSH2ICOSAPOL1FLNBPTENCOL11A1COL2A1ALOXE3RPS14MLNSOCS2
Genes (14): FLNA HIP1R RB1 IL36A IL2RG BCR TP53 CD2AP FFAR4 WAS SYN3 INSR FGFR2 SMN1

Column: 13326_2017_Article_141.nxml--Unnamed_3
Genes (14): GNAS C5 IL36G PDGFRB FGFR2 APOA5 BRCA1 SYN1 CDKN2A SELL SCGB1D2 PTEN GBA1 FLNA

Column: 13326_2017_Article_141.nxml--Unnamed_4
Genes (16): SCGB1D4 SLC6A14 AR PRF1 LMNA IL1A VDR MAPT RB1 SDHD PAFAH2 SCNN1B APBB3 TP53 RET COL2A1

Column: 13326_2017_Article_141.nxml--Unnamed_5
Genes (15): SELE ASIP KMT2A IL38 GLI3 BRCA1 HMGA2 SDHD VAPB TP63 SCGB1D1 MECP2 CFTR STK11 DDO

Column: 13326_2017_Article_141.nxml--Unnamed_6
Genes (15): EPX TIMD4 NF1 ENPP3 BRCA2 TICAM2 PAFAH2 IL37 SLC2A2 PRNP ATP7A NRAS FGFR3 TP73 MLH1

Column: 13326_2017_Article_141.nxml--Unnamed_7
Genes (15): HAVCR2 SDC1 FLNB COL1A1 IL36B SBDS SDHD ALS2 CYP2D6 MSH2 CHI3L2 MPL LPO ZFHX4 LPL

Column: 13326_2017_Article_141.nxml--Unnamed_8
Genes (16): TLR1 BUB1B COL6A2 APLP1 TP63 SDHD WAS BRCA2 BRCA1 COL2A1 MLLT1 IL13 APOL3 ENPP2 IL36RN GHR

Column: 13326_2017_Article_141.nxml--Unnamed_9
Genes (14): APC CHIA MCL1 TLR4 CREBBP BSCL2 EVC IKBKG GLI3 RNASEL GNAS INS CYLD SDC2

Column: 13326_2017_Article_141.nxml--Unnamed_10
Genes (16): TLR6 USF1 POR PHB2 DCTN1 SDC4 CHIT1 TP63 GJA1 IL18 PRODH DICER1 TNFRSF13B TBX1 HPS1 MLLT6

Column: 13326_2017_Article_141.nxml--Unnamed_11
Genes (15): FLNB MLN PTEN MSH2 RPS14 APOL1 ICOS MTRR COL2A1 LMNA ALOXE3 TSC1 SOCS2 TP73 COL11A1
